Gene lists read by software from the paper's tables and supplementary files (Rummagene). Names were converted to human gene symbols, whatever the organism studied; row order is not kept.

Genes (7): CCL2 IFNA1 IL10 IL17A IL4 IL6 IRF6
Column: sji0082-0055.nxml--Dependent_variable
Caption: age, BMI, vitamin D substitution and smoking, none of the estimates were statistically significant (Table**3**)  Estimates of interaction between 25OH D3 and microbial translocation and markers of systemic inflammation in HIV and controlsCD14LPSMCP-1CalprotectinIFNγIL4IL6IL10IL17hsCRP

Paper: PMC4691317
